Paper: PMC12047826 (part 2 of 3)
Gene lists read by software from the paper's tables and supplementary files (Rummagene). Names were converted to human gene symbols, whatever the organism studied; row order is not kept.

Column: pone.0319575.s020.xlsx-Sheet1-Unnamed_4
Genes (1332): AASDHPPT, ABCA10, ABCA3, ABCA6, ABCB10, ABHD1, ABI1, ABR, ACP2, ACSL5, ACSL6, ACSS1, ACTR3, ACVRL1, ADAP2, ADAR, ADD1, ADGRD1, ADGRE5, ADNP, ADNP2, ADPGK, ADRB3, AEBP1, AFTPH, AGFG1, AGO1, AGPAT3, AGTRAP, AIF1, AKAP13, AKAP8L, AKT2, ALDH6A1, ALG3, ALPK1, AMFR, ANGEL2, ANGPTL2, ANKRD11, ANKRD13C, ANKRD40, ANP32E, ANPEP, ANTXR2, ANXA11, AOAH, AP1G2, AP3B1, APBB1IP, APBB3, APPL2, ARAF, ARB2A, AREG, ARF3, ARFGEF1, ARGLU1, ARHGAP27, ARHGAP35, ARHGEF6, ARID1B, ARID3A, ARIH1, ARL13B, ARMC1, ARPC2, ARPC5, ARPP19, ARRDC2, ARSH, ART3, ASB3, ASH1L, ASH2L, ASNSD1, ASXL1, ATF2, ATF6, ATG13, ATG14, ATG2A, ATP10D, ATP2A3, ATP8B4, ATP9B, ATR, ATXN2, ATXN3, AVL9, AXL, AZIN1, B3GNT5, B4GALT3, BACH1, BAG3, BAHD1, BATF2, BAZ1B, BBIP1, BBX, BCAP31, BCDIN3D, BCL10, BCL2L12, BCL2L15, BCL7B, BCLAF3, BHLHA15, BICC1, BICD2, BICRA, BIRC2, BIRC6, BLNK, BLOC1S2, BLOC1S6, BLZF1, BMP2K, BPNT1, BPTF, BRAT1, BRD1, BRD10, BRD8, BRF1, BRPF1, BTBD1, BTBD10, BTBD9, BTF3, BUB3, C1R, C1RL, C1S, C2, C2CD5, C3AR1, C4A, CABIN1, CABLES2, CALCOCO2, CALHM6, CALR, CALU, CAMSAP1, CAP1, CAPN1, CAPN7, CAPRIN1, CAPRIN2, CASP1, CASP2, CASP3, CASP4, CASP9, CCAR1, CCDC142, CCDC15, CCDC18, CCDC34, CCDC43, CCDC50, CCDC77, CCDC88C, CCDC90B, CCL8, CCND2, CCNG2, CCR1, CCZ1, CD14, CD163, CD274, CD300H, CD37, CD68, CD79A, CDAN1, CDC14B, CDC42SE2, CDK13, CDK16, CDK5RAP2, CDV3, CEBPB, CENPI, CEP250, CEP43, CEP57, CEP68, CEP76, CEP85, CEP95, CFAP97, CFP, CHAMP1, CHD3, CHD6, CHD7, CHI3L1, CHMP5, CHRAC1, CHST12, CIC, CIITA, CIZ1, CKAP4, CKAP5, CLASP1, CLCN6, CLEC10A, CLEC2B, CLEC4F, CLIC4, CLPX, CMPK2, CMTR2, CNDP2, CNOT8, CNPY2, CNST, CNTROB, COG3, COLGALT1, COMMD2, COPS3, COPS4, COQ2, COQ8B, CORO1C, CORO7, COX7A1, CPNE1, CPSF7, CRAMP1, CRBN, CREG1, CRELD2, CRTC2, CSDE1, CSF1R, CSNK1D, CSNK2A2, CSPP1, CTCF, CTDSP1, CTSB, CTSC, CTSK, CTSL, CTSS, CTSZ, CTTNBP2NL, CUL3, CUL7, CWC15, CWC22, CWC27, CXCL10, CXCL16, CYBC1, CYP2R1, CYRIA, CYTH4, DAD1, DAPP1, DARS1, DCAF12, DCAF13, DCAF7, DCAF8, DCBLD1, DCTN1, DDB1, DDHD2, DDIT3, DDOST, DDX11, DDX17, DDX6, DECR2, DEK, DENND3, DEPDC5, DERL2, DESI1, DFFA, DGKD, DGKZ, DHRS4, DHX15, DHX30, DHX57, DHX58, DHX9, DIDO1, DIP2A, DIS3L2, DISP1, DMTF1, DNAJB11, DNAJB4, DNAJB9, DNAJC1, DNAJC27, DNAJC3, DNAJC30, DNAJC5, DNAJC8, DNASE1L1, DNM1L, DOK2, DONSON, DOP1A, DPAGT1, DPEP2, DPEP3, DPM2, DRAM1, DROSHA, DSE, DSTYK, DTX3, DTX3L, DUSP15, DYNC1I2, DYRK1A, DYSF, EAPP, ECE1, ECE2, EDEM2, EED, EEF1AKMT2, EEF2K, EGLN2, EHD1, EHD4, EIF2AK2, EIF2AK4, EIF2S3, EIF3H, EIF3L, EIF3M, EIF4B, EIF4G3, EIF4H, ELAVL1, ELL2, ELMO1, ELMO2, ELMOD2, ELOC, EMC7, EMILIN1, EMILIN2, EML3, EMP3, ENG, EPB41L3, EPC1, EPS15, EPS15L1, EPSTI1, ERBIN, ERCC5, ERGIC2, ERMARD, ERP29, ESCO1, ESYT2, ETAA1, ETS2, EVA1B, EVI2A, EXOC1, EXOC4, EXOC6, FAM120A, FAM133B, FAM149B1, FAM168B, FAM193A, FAM76A, FANCM, FAR1, FASN, FBRSL1, FBXL17, FBXO11, FBXO21, FBXO31, FBXO34, FBXO38, FBXW11, FBXW2, FCER1G, FCGR1A, FCGR3A, FCHO1, FCN1, FERMT3, FGF10, FGF2, FGF7, FGL2, FHL3, FIP1L1, FKBP11, FKBP3, FLCN, FMNL3, FMOD, FNBP1, FNDC3B, FOSL1, FOXN3, FOXS1, FRG1, FRMD4A, FRMD4B, FTH1, FTL, FUBP1, FUNDC1, FUNDC2, FXR1, FZR1, GAB2, GABARAPL1, GAK, GAPVD1, GARRE1, GATAD2A, GATAD2B, GBA1, GBE1, GCDH, GCLC, GDI2, GDPD5, GGNBP2, GID8, GIGYF1, GIGYF2, GIT2, GLIPR2, GLYR1, GMCL1, GMEB1, GMEB2, GMPPB, GMPS, GNB1, GNB4, GNPAT, GNS, GOLT1B, GPALPP1, GPATCH11, GPR146, GPR31, GPR65, GPRASP2, GREM1, GRN, GRSF1, GSDMB, GTF3C2, GZMA, GZMB, HACD2, HAS2, HAUS3, HAUS5, HAUS6, HDAC1, HDAC2, HDAC7, HECA, HECTD1, HEPH, HERC2, HERC3, HERC5, HERC6, HES4, HK3, HLTF, HM13, HMOX1, HNRNPA1, HNRNPA2B1, HNRNPA3, HNRNPH1, HNRNPH2, HNRNPH3, HNRNPK, HNRNPM, HNRNPUL1, HNRNPUL2, HP1BP3, HPS3, HPS4, HSP90B1, HSPA14, HSPA5, HYOU1, IARS2, IFFO2, IFI35, IFI44, IFI44L, IFI6, IFIH1, IFIT1, IFIT2, IFIT3, IFIT5, IGFBP4, IGSF6, IL12RB2, IL13RA1, IL18BP, IL18R1, IL27, IL3RA, IL6, IMPDH1, ING5, INPP5D, INPP5F, INPP5K, INPPL1, INTS10, INTS6L, INTS8, IPO5, IPO8, IRF7, IRF9, ISG15, ISG20, ITPKB, ITPR3, JMJD1C, JPT2, JRKL, KAT14, KAT6B, KATNA1, KBTBD2, KCNK1, KCTD11, KCTD20, KDELR2, KDM1A, KDM3A, KDM3B, KDM4B, KHDRBS1, KIAA1143, KIAA1755, KIF2A, KIF5C, KLHDC3, KLHL12, KLHL20, KMT2B, KMT5B, KPNA3, KRABD2, KRCC1, LAMA4, LAMP1, LAMTOR2, LASP1, LDAH, LGALS1, LGALS3BP, LGALS9, LIG4, LITAF, LMAN1, LMAN2, LMBR1, LPCAT1, LRCH3, LRCH4, LRFN1, LRRC57, LRRC59, LRRC8D, LRRFIP1, LRRK1, LSM14A, LSM5, LTBR, LY6E, LYPLAL1, LYSMD2, MACROH2A1, MAFB, MAN1B1, MAOB, MAP1S, MAP2K7, MAP3K14, MAP3K4, MAP7D1, MAP7D3, MAPK1, MAPK14, MAPK8IP3, MAPKAP1, MAPKAPK3, MAPKAPK5, MARCKS, MARK3, MASP1, MAZ, MB21D2, MBD6, MBIP, MBOAT1, MBTD1, MCCC1, MCFD2, MCHR1, MCMBP, MCUR1, MECP2, MED14, MED16, MED30, MEMO1, MEN1, MEPCE, MERTK, MESD, METAP2, METTL14, METTL3, MEX3C, MGA, MGAT1, MGAT2, MGRN1, MIDEAS, MIER2, MILR1, MIPEP, MITF, MKRN1, MLLT10, MMP14, MMP19, MMP25, MOCOS, MOCS1, MOGS, MORF4L2, MPEG1, MRC1, MRPS10, MRTFA, MSH6, MSL2, MSR1, MSS51, MTA1, MTA2, MTERF3, MTF2, MTFR1L, MTG1, MTHFD1, MTMR1, MTMR10, MTMR14, MTMR3, MTMR6, MTPN, MVP, MX1, MX2, MYDGF, MYEF2, MYH9, MYO5C, MYO9B, NAA35, NADK, NAE1, NAIP, NAPEPLD, NARF, NASP, NBDY, NCBP3, NCEH1, NCLN, NCOA5, NCOA6, NDUFV3, NECTIN2, NEDD9, NEK1, NEK7, NELFCD, NEU1, NFE2, NFKB1, NFYC, NGLY1, NICN1, NID2, NINJ1, NIPBL, NKAP, NKG7, NLRC3, NLRC4, NLRP3, NMI, NOD1, NONO, NPAT, NR2C1, NR2C2, NR3C1, NRAS, NRP1, NSMCE4A, NUP133, NUP155, NUP210, NUP88, NUPR1, NXF1, NXPE3, OAF, OAS2, ODF2, OGA, OGDH, OLFML1, OLR1, OPTN, ORAI2, OS9, OSTC, OTOG, OTULIN, OXSR1, P2RY6, P4HB, PABIR1, PABPC1, PABPN1, PAFAH1B1, PAIP2, PAN2, PAN3, PANK4, PARM1, PARP10, PARP3, PARP4, PARP9, PARVG, PATL1, PAXIP1, PCBP2, PCF11, PCIF1, PCM1, PCMTD1, PCMTD2, PDCD1LG2, PDCD7, PDE4A, PDGFRA, PDGFRB, PDIA3, PDIA4, PDIA5, PDIA6, PDP1, PDS5A, PDZRN3, PEX10, PEX7, PFKFB4, PGGT1B, PGM2L1, PGM3, PHF10, PHF20, PHF3, PHF6, PHKB, PI4KA, PIK3C3, PIK3R5, PILRA, PIP4K2A, PIP5K1C, PITPNM1, PKN1, PKN3, PLAGL1, PLBD2, PLEKHA2, PLEKHA4, PLIN2, PLOD3, PLPBP, PLPP1, PLXDC2, PLXNA3, PML, PMPCB, PNISR, PNN, PNPLA8, PNPT1, POC1B, POGZ, POLA1, POLD2, POLDIP3, POLG2, POLR2B, PPIG, PPIL1, PPM1A, PPM1F, PPP1CB, PPP1CC, PPP1R12A, PPP1R13B, PPP1R8, PPP1R9B, PPP2R5C, PPP3CA, PPP3CB, PPP3R1, PPP4R3A, PPP6R1, PPP6R3, PPT1, PPT2, PPTC7, PPWD1, PRCP, PRDM1, PRDM11, PRDM4, PREB, PRF1, PRIM1, PRKACA, PRKAR1A, PRKCD, PRKCE, PROCR, PRODH, PRPF18, PRPF38B, PRPF39, PRPF8, PRRC2A, PRRX2, PSAP, PSIP1, PSMB10, PSME3, PSMF1, PTMA, PTP4A2, PTPRO, PUM2, PUS10, PUS7, PWWP2A, PWWP3A, R3HDM2, RAB20, RAB28, RAB3IL1, RAB4B, RAB5IF, RABEP1, RABGAP1, RABGEF1, RAD21, RAD50, RALBP1, RALGAPA1, RANBP9, RAP1GAP2, RAPGEF1, RARS2, RASA1, RASSF1, RASSF2, RASSF4, RASSF5, RAVER1, RBBP4, RBBP7, RBM39, RBM45, RBM5, RBMX, RCBTB2, RCC2, RCCD1, RCN3, REC8, REPS1, RER1, REXO5, RGCC, RGL1, RHOT2, RIC8B, RIDA, RIGI, RILPL1, RIMOC1, RING1, RIOX1, RIPK3, RLF, RMND5A, RNF123, RNF149, RNF169, RNF19A, RNF19B, RNF2, RNF213, RNF214, RNF38, RNF4, RNF7, RNF8, RNPC3, ROCK1, ROR2, RPN1, RPN2, RPRD1A, RPRD1B, RRAGB, RRAS2, RRBP1, RRM1, RSAD2, RSRC2, RTL5, RTN4, RTP4, RXRB, S100A11, S100PBP, SAMD9, SARS1, SBF1, SCAF11, SCAF4, SCAF8, SCAPER, SCARF1, SCYL2, SDC3, SDCBP, SDE2, SDK2, SEC11C, SEC14L1, SEC24D, SEC61A1, SEC61G, SELENOS, SELP, SENP2, SENP6, SEPHS1, SEPTIN2, SEPTIN6, SERP1, SERPINE2, SERPING1, SERTAD1, SERTAD2, SETD2, SETD3, SETD4, SF1, SF3B1, SF3B4, SFPQ, SFR1, SFRP1, SFSWAP, SFT2D1, SHFL, SHISA5, SIAH1, SIAH2, SIGLEC1, SIN3A, SINHCAF, SIRPA, SKAP2, SKP2, SLAMF7, SLAMF8, SLC11A1, SLC12A4, SLC16A5, SLC17A9, SLC20A1, SLC25A26, SLC25A51, SLC2A9, SLC35B1, SLC35H1, SLC39A1, SLC39A14, SLC41A1, SLC7A7, SLC9A8, SLTM, SLU7, SMAD2, SMARCA5, SMARCAD1, SMARCAL1, SMARCC1, SMARCD2, SMARCE1, SMC3, SMC5, SMIM19, SMIM3, SMPD4, SMS, SMURF2, SNAI1, SND1, SNRNP70, SNRPA, SNX1, SNX14, SNX2, SNX8, SORL1, SOWAHB, SPCS2, SPCS3, SPG11, SPG21, SPPL3, SRD5A3, SREK1, SRF, SRM, SRP14, SRPRA, SRPRB, SRSF1, SRSF10, SRSF11, SRSF2, SRSF4, SRSF7, SRSF9, SS18, SSR2, SSR3, SSRP1, ST13, ST3GAL6, ST6GALNAC4, STAG1, STAG2, STARD13, STAT2, STAU2, STK24, STRAP, STT3A, STX12, STX2, SUB1, SULF1, SUN2, SUPT16H, SURF4, SV2A, SYAP1, SYN1, SYTL3, SZT2, TAF15, TAOK2, TAP1, TAPBPL, TARBP1, TARDBP, TARS1, TBC1D1, TBC1D14, TBC1D5, TBC1D7, TBCC, TBCD, TBL1X, TBXAS1, TCEANC2, TCF3, TCP11L1, TDP1, TDRD7, TEC, TENT5A, TFDP1, TGDS, TGFBI, THBS1, THUMPD2, TIAM1, TIMP2, TLCD4, TLR2, TLR4, TLR7, TM6SF2, TMCO1, TMED1, TMED2, TMED7, TMED9, TMEM120A, TMEM123, TMEM131, TMEM131L, TMEM135, TMEM140, TMEM150B, TMEM164, TMEM165, TMEM184B, TMEM208, TMEM214, TMEM258, TMEM39A, TMEM39B, TMEM68, TMLHE, TNFRSF12A, TNFRSF17, TNFRSF1A, TNFRSF1B, TNFSF10, TNFSF13B, TONSL, TOP2B, TOP3A, TOPBP1, TOR2A, TOR3A, TP53, TP53BP1, TPP2, TPRKB, TPST2, TRA2A, TRAF3, TRAFD1, TRAM2, TRAPPC9, TREM1, TREX1, TRIB1, TRIM13, TRIM14, TRIM16, TRIM23, TRIM25, TRIM28, TRIP12, TRMO, TRRAP, TSC22D2, TSLIG1, TSLIG3B, TSN, TTI1, TUBE1, TUBG1, TUBGCP5, TUBGCP6, TUT4, TXNDC11, TXNDC12, TXNDC5, TXNL4B, TYK2, UBA7, UBE2D2, UBE2D4, UBE2I, UBE2L6, UBE3A, UBE3C, UBL3, UBLCP1, UBR5, UBTF, UBXN4, UFSP2, UGP2, UHRF2, UIMC1, USF2, USP10, USP11, USP12, USP18, USP3, USP31, USP40, USP7, VARS1, VASP, VDAC3, VIPAS39, VIRMA, VMA21, VMP1, VPS13C, VPS13D, VPS16, VPS26B, VPS33A, VPS41, VPS4B, VPS50, VSIR, VSTM1, VWA8, WAPL, WARS1, WASHC4, WBP4, WDR1, WDR20, WDR41, WDR45B, WEE1, WLS, WRAP73, WWP2, XAF1, XBP1, XDH, YAF2, YEATS2, YIF1A, YIPF2, YLPM1, YTHDC1, YWHAB, YWHAE, YWHAZ, YY1, ZBED4, ZBP1, ZBTB1, ZBTB3, ZBTB42, ZC3H14, ZCCHC14, ZCCHC7, ZCRB1, ZDHHC23, ZDHHC3, ZEB1, ZFAND5, ZFAND6, ZFP1, ZFP90, ZFR, ZFYVE1, ZFYVE27, ZHX1, ZMIZ1, ZMYM2, ZMYM4, ZMYND8, ZNF106, ZNF132, ZNF143, ZNF197, ZNF207, ZNF23, ZNF263, ZNF282, ZNF287, ZNF382, ZNF436, ZNF445, ZNF512, ZNF567, ZNF569, ZNF572, ZNF638, ZNF705A, ZNF710, ZNF711, ZNF76, ZNF792, ZNFX1, ZRANB1, ZSCAN25, ZYG11B

Column: pone.0319575.s020.xlsx-Sheet1-Unnamed_7
Genes (170): AARS1, ABCA10, ABHD16A, ACBD5, ADAMTS7, ADHFE1, ADNP2, AKAP8L, ANKRD37, ANKRD50, ANPEP, AOC3, AP5B1, ARPP21, ASCC1, ASL, ASPSCR1, ATP5MG, BCKDHA, BTC, CACUL1, CAMK1D, CAMKK1, CBFB, CCAR1, CCDC51, CCR10, CDC42EP3, CDH23, CEP295, CLEC16A, CNBP, COA8, COG2, COG3, COG4, COMTD1, COPG1, CSK, CTSW, CYP7B1, DCUN1D3, DENND3, DEPDC7, EIF4H, ENKD1, ENO1, F11, FAM149B1, FAM184B, FAM89A, FBXO31, FDXR, FHIP2A, FNIP2, FST, GANAB, GAS2, GFRA4, GID8, GINM1, GMIP, GNL3, GUCY1B1, HFE, ICE2, IL6ST, KAT6A, KLF15, KLHDC2, LAMB2, LENG8, LINGO1, LMTK3, LST1, LTA, MAP3K21, MAP9, MCU, MDC1, MED1, MED29, MED7, MGAT4B, MIOX, MKX, MMD, MMS19, MORN4, MRM2, MSANTD2, MYO10, MYO1D, NAGK, NDUFAB1, NHERF1, NNT, NTRK3, PDK2, PEX13, PGLYRP1, PHF19, PHKB, PLCE1, PLEKHA2, PLOD3, PODXL2, POLD1, POLR2G, PPP1R37, PPP1R3C, PPP4C, PRDM10, PRPF8, PSD, RAB6A, RAB7A, RAD54L2, RDH13, RILP, RNASEH2A, RNF40, RSAD2, SART1, SCN4A, SCO1, SEMA3B, SEMA5A, SFXN2, SFXN3, SGK3, SHPRH, SLC25A28, SLC38A1, SMTN, SPOCK2, SSR1, ST6GALNAC4, STAMBPL1, STX5, STYX, SYT7, TAOK3, TENM3, TFAP4, THOC5, TIMM21, TM4SF5, TNFSF18, TRIB1, TRUB1, TSC2, TTL, TYW1, UBOX5, UBTF, UHRF2, USP30, USP47, VCPKMT, VKORC1, WBP2, WFDC1, ZBED8, ZDHHC13, ZFP36, ZNF12, ZNF444, ZNF567, ZNF839

Column: pone.0319575.s020.xlsx-Sheet1-Unnamed_10
Genes (53): ACTA2, ADGRA2, BCL2L13, CDC40, DAB2IP, DCUN1D1, DDIT3, DNAJC16, DRAP1, EFHB, EIF4A3, ESCO2, FBLN5, FRA10AC1, GABBR2, GDI1, GFOD2, GRHL1, HABP4, HDGFL2, IGF2R, IKBIP, IL17RC, IL18BP, ITGAV, KLRG1, LEPROT, LMO3, LYRM1, MORC4, MRPL18, NACC2, NONO, PDE2A, PTBP2, RLIG1, RLIM, SAC3D1, SELENBP1, SETMAR, SH3KBP1, SLC38A6, SNRPF, SRPRB, STXBP5, TBC1D10B, THAP2, TIPARP, TMBIM1, TMEM50A, TTC7A, TUBGCP6, TYW2

Column: pone.0319575.s020.xlsx-Sheet1-Unnamed_13
Genes (356): AFTPH, AGGF1, AGPAT1, AHI1, ALKBH1, ANAPC13, ANP32E, AP4S1, APBB1IP, ARHGAP26, ARHGAP35, ARHGAP9, ARID4A, ARL6IP1, ARRB2, AS3MT, ASAH1, ASL, ATAD1, ATG7, ATP2B4, ATP6AP1, ATP9A, ATRAID, B2M, B4GALT2, BECN1, BIN2, BLOC1S5, BLZF1, BMP2K, BRPF3, BSPRY, BTK, BTN2A2, BUD31, CACNA2D1, CALCOCO2, CAPN2, CARD6, CASP1, CASP8, CCDC82, CCNG1, CCNK, CD46, CD48, CD74, CD86, CDADC1, CDC26, CDK5RAP1, CDKN2AIP, CEP104, CHSY1, CIAO2A, CISD2, CLMP, CNDP2, CNOT2, CNOT6L, CNOT9, COL6A3, COP1, COPS2, COPZ2, COTL1, CPOX, CPSF2, CREB3L2, CREG1, CSK, CTNNB1, CTSB, CTSS, CWF19L2, CYBB, CYBC1, CYRIB, DAG1, DAGLB, DAZAP2, DBNL, DBT, DCK, DCPH1, DDIT3, DDX1, DDX52, DENND1C, DERA, DLG5, DOCK1, DOCK10, DOCK5, DOK1, DRAM2, DSE, DUSP11, DVL3, EBP, ECM2, EDEM2, ELF1, ELOVL7, ESYT2, EVI2B, EXOC6, FAM111B, FBXO22, FBXO33, FBXW2, FEM1C, FGFR1, FKBP15, FKBP9, FLNB, FNDC3A, FUNDC1, FYB1, GBA1, GLE1, GMFG, GMIP, GNB5, GNPAT, GOSR1, GPATCH3, GPBP1, GPN1, GPN3, GPR34, GRB2, GSR, GTF2B, GTF2H2, HCLS1, HERC1, HNRNPF, HOMEZ, HPS5, IDS, IFNAR2, IGSF6, IL13RA1, INPP5D, IPCEF1, IRF2, KDM2A, KDM2B, KRCC1, LAMP2, LAMTOR2, LAMTOR3, LAP3, LAPTM5, LAT2, LCP2, LDAF1, LGALS8, LONP2, LRIF1, LRRC42, LY86, LY96, LYN, LYSET, LZIC, M6PR, MAN1A1, MAOB, MAP3K20, MAPKAPK3, MARK1, MCFD2, ME2, MED18, MED31, MIER1, MKLN1, MORC4, MPP1, MPZL1, MRPL1, MRPS31, MRPS33, MTCH1, MTFR1, MTMR12, MTMR14, NAGK, NAIP, NAMPT, NARF, NCF4, NCKAP1L, NCSTN, NECAP2, NECTIN3, NET1, NFIX, NGDN, NLRC4, NLRX1, NMI, NOD1, NSMAF, NUB1, NUP107, NXN, OARD1, ODR4, ORC2, ORC6, P2RY6, PANK2, PARD6B, PARN, PBX2, PDE3B, PDIK1L, PEX12, PHF11, PIAS1, PIH1D1, PITHD1, PKP4, PLEKHM1, PLSCR2, POLR2G, POT1, PPIG, PPM1D, PPP2R3A, PPP4R3B, PPT1, PRDX3, PRKCB, PSME2, PTPN3, QRSL1, QSOX1, R3HCC1L, RAB8B, RAD17, RESF1, RGS10, RIDA, RIPK1, RNF139, RNF168, RPS6KA1, RSBN1L, RSPRY1, RUFY3, SCD, SCN3B, SCPEP1, SDF2, SDHAF2, SDHD, SEMA3C, SENP1, SEPTIN8, SH3BP4, SHFL, SIDT2, SIRPA, SIRT7, SLC29A3, SLC38A7, SLC4A1AP, SLF2, SMG8, SMTNL2, SNAP23, SNW1, SNX6, SORT1, SPRED2, SPSB1, SQSTM1, STMP1, SYK, SYNJ1, TAF12, TAPBPL, TARS2, TBK1, TDP2, TEFM, TENT2, TENT4B, TENT5A, TEX12, THBS3, TICAM2, TIFA, TLR2, TLR8, TMEM170A, TMEM179B, TMEM219, TMEM230, TMEM243, TMEM254, TMEM50A, TMEM87A, TMSB4X, TNFAIP8, TNFRSF1B, TNFSF13B, TNXB, TOPORS, TOR1AIP1, TPD52L1, TPP1, TPRG1L, TPRKB, TRAFD1, TRIM2, TRIM26, TRIM38, TRMO, TRMT10B, TRMT13, TRMT1L, TSLIG1, TTC17, TUT7, TYK2, TYROBP, U2AF1L4, UGP2, UNC119, UNC13B, URI1, USP22, USP25, USP38, VAV1, VCPIP1, VPS11, VPS18, VPS33B, VPS37A, VPS54, VTA1, WDR59, WLS, XRN2, ZMYM6, ZNF226, ZNF462, ZNF644, ZUP1

Column: pone.0319575.s020.xlsx-Sheet1-Unnamed_16
Genes (489): AAR2, AARS2, ABCA7, ABCB8, ABHD17A, ACADS, ACIN1, ACLY, ACOX3, ADIPOR1, ADPRS, ADRM1, AEN, AIRIM, AKAP8, AKT2, ALKBH5, AMPD2, ANAPC11, ANAPC2, ANAPC7, ANKS3, AP1M1, AP4B1, ARFGAP1, ARFGAP2, ARHGEF1, ARID1A, ARL6IP4, ASCC2, ASH2L, ASMTL, ATAD1, ATG4B, ATP8B2, ATRIP, B3GAT3, B4GALT7, BABAM1, BAG6, BAHD1, BAK1, BAP1, BATF2, BCL2L12, BCL2L13, BID, BIN3, BRD9, BRMS1, BRPF1, CACTIN, CC2D1A, CCAR2, CCDC22, CCDC51, CCDC71, CCDC88B, CCDC97, CCM2, CDC34, CDC37, CDIPT, CDK5RAP1, CDK5RAP2, CDK9, CHAF1B, CHFR, CHMP1A, CHMP6, CIC, CLASRP, CLP1, CLPTM1, CLUH, CMIP, CMTR1, CNNM4, CNOT3, CNOT9, COA3, COASY, COG4, COG8, COPS7B, COX10, COX17, COX8A, CPSF7, CRKL, CSK, CSTF2T, CXXC1, DCPS, DDX11, DDX39B, DDX54, DDX56, DEAF1, DGAT1, DHODH, DHX16, DHX33, DHX38, DHX57, DMAC2, DMAP1, DOT1L, E2F4, EDF1, EEF1G, EHD1, EHMT2, EIF1AD, ELAC2, ELL, ENDOV, ENGASE, EP400, ERAL1, ERCC2, ESRRA, EVI5L, EWSR1, EXOC2, EXOC3, EXOC7, EXOSC4, FAM193A, FAM43A, FAN1, FARSA, FBRSL1, FBXL12, FBXL14, FBXO2, FBXO42, FCHSD2, FEM1A, FIBP, FKBP8, FOXRED1, FZR1, GADD45GIP1, GAK, GANAB, GATAD2A, GBGT1, GCN1, GGA3, GLI4, GLYCTK, GMPR2, GNL1, GOLGA2, GPAT4, GRAMD1A, GRK2, GRPEL1, GRWD1, GTF3C1, GTF3C5, GUK1, HACD3, HAX1, HCFC1, HDHD5, HECTD3, HGH1, HGS, HNRNPDL, HPS4, HPS6, HSF1, HTT, IFFO2, IFI35, IKBKB, IL17RC, IMP4, ING5, INO80E, INTS15, IPO4, IPO9, IRAK1, IRF3, ISY1, ITFG2, JTB, KANSL3, KAT14, KDM2A, KDM2B, KDM4A, KDM5C, KHDRBS1, KHSRP, KIAA2013, KLHDC4, KLHL36, KMT2B, KRI1, LARS2, LAT2, LIG3, LMAN2, LMNB2, LRP10, LRRC24, LRRC41, LRRC47, LRWD1, LYPLA2, LZTR1, MAD2L2, MAN2A2, MARK2, MAST3, MBD1, MBD3, MED15, MED20, MEF2D, MEN1, MFN2, MICALL1, MLF2, MLLT1, MMS19, MON1A, MON1B, MORC2, MPPE1, MRGBP, MRPL12, MRPL2, MRPL28, MRPL34, MRPS2, MRPS23, MRPS7, MRPS9, MTA2, MTHFD1, MTMR4, MTRFR, MUS81, MYBBP1A, NAA38, NAA40, NAT10, NCAPH2, NCBP3, NCDN, NCLN, NCOA5, NDST2, NFKBIB, NFKBIE, NFRKB, NOB1, NOC2L, NOL6, NOM1, NOP14, NOP9, NPRL2, NR1H2, NRDE2, NSFL1C, NUBP1, NUDCD3, NUDT16L1, NUDT5, NUP188, NUP210L, NUP214, NUP85, OGFR, ORAI3, ORC3, OSBP, OTUB1, PACS1, PAXIP1, PCBP1, PCNX3, PCSK7, PDF, PDIK1L, PES1, PFDN2, PFKP, PHF21A, PHKG2, PHRF1, PI4KB, PIAS4, PIH1D1, PMPCA, POLE2, POLG, POLR2A, POLR3D, POLR3E, POLRMT, POP5, PPAN, PPIL2, PPIP5K1, PPP5C, PQBP1, PRAF2, PRCC, PRMT1, PRPF31, PRR14, PRRC2A, PRUNE1, PSMC4, PTBP1, PUF60, PUS1, PWP2, QRICH1, QTGAL, QTRT1, R3HDM1, R3HDM4, RAB4B, RABL6, RANBP1, RANBP10, RANBP3, RANGAP1, RBCK1, RBM10, RBM14, RBM15B, RBM19, RBM28, RBM33, RBM42, RBM6, RCE1, RELA, REXO1, RFX1, RFX5, RGS19, RNASEH2C, RNF114, RNF220, RNF25, RNF4, RNF40, ROMO1, RPP21, RPUSD3, RRP1, RRP12, RUBCN, SAFB, SAFB2, SAMD4B, SART1, SCAF1, SCYL1, SEC14L1, SEC16A, SENP3, SF1, SF3B2, SFSWAP, SGSM3, SGTA, SH3BP1, SHARPIN, SHFL, SLC10A3, SLC25A22, SLC35E2B, SLC38A10, SLC66A2, SLC75A1, SLC9A1, SLC9A8, SMARCB1, SMG5, SMG7, SMPD1, SMPD4, SNAP29, SNAPC2, SNRPB, SNRPD3, SNUPN, SNX19, SPG7, SPHK2, SRCAP, SRRD, SRRM1, SRRT, STARD3, STARD7, STRIP1, STUB1, SUGP2, SUPT5H, SZRD1, TAPBP, TBC1D10B, TBC1D13, TBC1D22B, TCF20, TCOF1, TDRD7, TENT4A, TESK1, TFIP11, THOP1, TIMM13, TMEM259, TNPO2, TOMM34, TOP3A, TRAP1, TRAPPC12, TRIM21, TRIM26, TRIM35, TRIM56, TRMT1, TRRAP, TSEN54, TTLL12, TXNL4A, U2AF2, UBA3, UBE2O, UBE3B, UBR4, UBTD1, UPF1, USP21, USP22, UVSSA, VARS1, VPS26B, VPS39, VPS51, VPS72, VSIG10L, WASHC1, WDR18, WDR24, WDR33, WDR4, WDR5, WDR55, WDR91, WIZ, WRAP73, WRNIP1, ZBTB12, ZBTB18, ZBTB40, ZBTB7B, ZC3HC1, ZDHHC16, ZDHHC5, ZFHX2, ZFPL1, ZFYVE27, ZMIZ2, ZNF18, ZNF202, ZNF316, ZNF384, ZNF408, ZNF500, ZNF513, ZNF526, ZNF550, ZNF746, ZSCAN29, ZSWIM8

Column: pone.0319575.s021.xlsx-Sheet1-Unnamed_1
Genes (109): ABCA10, ABHD1, ACVRL1, ADAR, ADRB3, ALOX5, ALPK1, ATP8B4, AXL, BATF2, BHLHA15, C1R, C1RL, C2, C3AR1, C4A, CALHM6, CASP4, CCL8, CD274, CD300H, CEBPB, CHI3L1, CLEC10A, CMPK2, COX7A1, CREG1, DHX58, DRAM1, DTX3L, DYSF, EIF2AK2, ENO3, EPHX1, EPSTI1, ETS2, FAM111B, FCGR3A, FOXS1, FRMD4A, GHSR, GZMB, HERC5, HERC6, HES4, IFI44, IFI44L, IFI6, IFIH1, IFIT1, IFIT2, IFIT3, IFIT5, IL15RA, IL3RA, IRF7, ISG15, ISG20, KIF5C, LGALS9, LY6E, MAFB, MERTK, MOCOS, MX1, MX2, NOD1, OAS2, ORAI2, P2RY6, PARM1, PARP10, PARP12, PARP14, PARP3, PARP9, PLEKHA4, PLIN2, PML, PNPT1, PROCR, PTPRO, RAB20, RIGI, RNF213, ROR2, RSAD2, RTP4, SASH1, SCARF1, SDC3, SIGLEC1, SLAMF8, SLC13A5, STAT2, TDRD7, THBS1, TIMP2, TM6SF2, TMEM150B, TNFSF13B, TRANK1, UBA7, UBE2L6, USP18, XAF1, ZBP1, ZCCHC14, ZNFX1

Column: pone.0319575.s021.xlsx-Sheet1-Unnamed_4
Genes (230): ABCA10, ABCA6, ABHD1, ACP2, ACSL6, ACVRL1, ADAR, ADRB3, AEBP1, AIF1, ALPK1, ANGPTL2, ANPEP, AOAH, ARAF, ART3, ATP8B4, ATXN3, AXL, BATF2, BCL2L12, BCL2L15, BHLHA15, BICC1, C1R, C1RL, C2, C3AR1, C4A, CALHM6, CASP4, CCL8, CCR1, CD14, CD163, CD274, CD300H, CEBPB, CFP, CHI3L1, CHST12, CKAP4, CLEC10A, CLEC2B, CLEC4F, CMPK2, CMTR2, COX7A1, CREG1, CRELD2, CTSB, CTSL, CTSS, CXCL10, CYRIA, DDOST, DHX58, DNAJB11, DNAJC3, DOK2, DPEP2, DPEP3, DRAM1, DTX3L, DYSF, EIF2AK2, ELL2, ELMO2, EMILIN1, EMILIN2, ENG, EPSTI1, FCER1G, FCGR1A, FCGR3A, FCN1, FGF10, FGF2, FGF7, FKBP11, FMOD, FOSL1, FOXS1, FRMD4B, GAB2, GMPPB, GPR146, GPR31, GPR65, GZMA, GZMB, HAS2, HERC5, HERC6, HES4, HK3, HMOX1, HSP90B1, IFI35, IFI44L, IFI6, IFIH1, IFIT1, IFIT2, IFIT3, IFIT5, IGFBP4, IGSF6, IL12RB2, IL18BP, IL18R1, IL27, IL3RA, IL6, IRF7, ISG15, ISG20, KCNK1, KIAA1755, KIF5C, LGALS3BP, LGALS9, LRFN1, LY6E, MAOB, MASP1, MB21D2, MCHR1, MERTK, MGAT2, MMP19, MMP25, MOCOS, MPEG1, MSR1, MX1, MX2, MYDGF, NAIP, NFE2, NID2, NLRC4, NLRP3, NMI, NRP1, NUPR1, OAS2, OLR1, OPTN, ORAI2, P2RY6, PARM1, PARP10, PARP3, PARP9, PDCD1LG2, PDIA4, PILRA, PLEKHA4, PLIN2, PML, PNPT1, PRF1, PROCR, PRODH, PSAP, PSMF1, PTPRO, RAP1GAP2, RASSF4, RCN3, REC8, RIGI, RIPK3, RNF19B, RNF213, ROR2, RRBP1, RSAD2, RTP4, SAMD9, SCARF1, SDC3, SDK2, SEC24D, SELP, SERPING1, SERTAD1, SHISA5, SIGLEC1, SLAMF7, SLAMF8, SLC11A1, SLC16A5, SLC2A9, SLC39A14, SNAI1, STAT2, SULF1, SYN1, SYTL3, TDRD7, TENT5A, TGFBI, THBS1, TIMP2, TLCD4, TLR2, TM6SF2, TMEM140, TMEM150B, TNFRSF12A, TNFRSF17, TNFSF10, TNFSF13B, TRAM2, TREM1, TREX1, TRIM14, TRIM25, UBA7, UBE2L6, USP18, VSIR, VSTM1, XAF1, XBP1, XDH, ZBP1, ZNFX1
